Paper: PMC11301534
Gene lists read by software from the paper's tables and supplementary files (Rummagene). Names were converted to human gene symbols, whatever the organism studied; row order is not kept.

Column: RAF-23-0074.nxml-Table_1-Gene
Genes (31): TXNRD2 PRDX2 PRDX4 PRDX5 LRP2 TXN SOD2 CAT PRDX3 PRDX6 PRDX1 GPX4 GPX5 GPX1 FDX1 GPX6 GSR FDXR GPX2 TXNRD1 GPX3 GPX8 CYP11A1 TXNRD3 SOD1 GAPDH LRP8 RPL19 GPX7 CYP19A1 POR
